Paper: PMC8803634
Source: Rummagene, which extracts columns of genes from supplementary tables. Genes are given as human symbols even where the study used another organism, and not in the table's order.

Column: DataSheet1.DOCX-1-Target_Gene_Name
Caption: Click here for additional data file
Genes (65): AMY2A ATF2 BAX BCL2 BCL2L1 BIRC5 CA2 CASP1 CASP3 CASP8 CASP9 CCND1 CCND2 CDK4 CDK6 CDKN1A CREB1 CSF2 CTSB DUOX2 ENPP7 FASLG FASN FGF2 FOS GABRA1 GAP43 HMOX1 ICAM1 IL1B IL6 INPPL1 JUN LITAF MAPK8 MAPK8IP2 MCL1 MMP1 MMP10 MMP2 MMP3 MMP9 NCOA2 NFE2L2 NFKBIA NOS3 NQO1 NQO2 PECAM1 PIM1 PLAU PRKCG PRSS1 PTGER3 PTGS1 PTGS2 PTPN1 PTPN6 RELA SELE STAT3 TNF TOP2A TP53 VEGFA

Column: DataSheet1.DOCX-2-Target_Gene_Name
Caption: Click here for additional data file
Genes (110): ABCA1 ABCB11 ABCB4 ABCD3 ACACA ACAD9 ACADL ACADM ACADS ACADVL ACOX1 ADIPOQ ADIPOR2 AFP AKT1 ALB APOA1 APOB APOC3 APOE ATP7B ATP8B1 CASP3 CDS1 CP CPT1A CPT2 CTNNB1 CXCL8 CYP2E1 ETFDH F2 FABP1 FABP2 FAS FASN GANAB GGT1 GLP1R GPT HADH HADHA HADHB HFE HNF1A HNF4A HSD17B4 IFNG IL10 IL18 IL1B IL6 INS INSR IRS1 KRAS KRT18 KRT8 LEP LEPR LIPA LPL MAPK8 MEIS1 MET MLXIPL MTTP NR1H3 NR1H4 PCK2 PEX1 PEX10 PEX12 PEX13 PEX14 PEX16 PEX19 PEX2 PEX26 PEX3 PEX5 PEX6 PIK3CA PKD1 PKHD1 PNPLA2 PNPLA3 PPARA PPARD PPARG PRKAA2 PRKAB1 PRKCSH RELA SCD SEC63 SERPINA1 SLC17A5 SLC22A5 SLC25A13 SLC25A20 SREBF1 TF TGFB1 TLR4 TM6SF2 TNF TNFSF10 TP53 XBP1
